Paper: PMC5726483
Source: Rummagene, which extracts columns of genes from supplementary tables. Genes are given as human symbols even where the study used another organism, and not in the table's order.

Column: supplementary_table_s5_dsx030.xlsx-Sheet1-Supplementary_Table_S5_Young_and_old_human_genes
Caption: gene lists from this two papers and arrived at the expectant conclusion (Fig. 3D, **Supplementary Table S5**)  Click here for additional data file
Genes (339): PVRIG FAM156A PRB4 FRG2C CPXCR1 SSX7 LY6K MRFAP1L1 NNAT PAGE2B SERTAD3 LAT KRTAP19-8 C1orf54 OPRPN DCAF16 CYLC2 HRCT1 SLN C16orf95 ERICH5 TMEM89 C9orf153 GCSAM XAGE5 FAM170B IL33 DEFB123 SPEM2 EDDM3B BST2 PRND TMCO5A SAP25 BEX2 CCDC184 TNFSF9 PAGE5 IL18BP IL23A KRTAP19-1 SEMG1 GARIN1A APOC4 DEFB112 PRR20C IFI16 KRTAP19-3 IRGQ GAGE12F TMEM270 C16orf54 SSX3 PRR23A DEFB132 GYPA RPL41 MTCP1 DEFB134 HRK C11orf86 IZUMO1 ARLN PAGE2 CABS1 C10orf62 FAM229B GCSAML CT47A2 C20orf141 CYREN SPAG11A DEFB118 PRR20A ANGPTL8 DPPA3 GML FLYWCH2 BEX1 ENHO TEX12 C17orf107 DEFB124 C12orf71 GAGE12H SEMG2 NBPF3 APOA2 SPESP1 HTN1 LUZP4 KRTAP5-5 LRRC25 PRR19 CCDC107 KRTAP20-1 TEX29 IGFL4 CSF2 KHDC1L KRTAP24-1 OSM FAM209A CSN3 NUTM2F EQTN GALP APOBR FREY1 NUTM2A GAPT DPPA5 C19orf33 TSLP C4orf36 BEX4 KHDC1 MCEMP1 DEFB115 TSGA13 GAGE12C PRM2 FAM90A1 DEFB136 SRARP KRTAP5-2 PRR20B SMIM9 ZBP1 C1orf141 GARIN1B C6orf141 SCGB1C1 FNDC8 ZNF428 DEFB127 SMR3A DEFB128 PRR20D PYHIN1 SCGB3A2 KRTAP19-6 ODF4 SPMIP9 CSN1S1 SPDYE3 SOFU1 GAGE2A CCDC116 SCGB1D2 DEFB110 COL1A2 STATH TMEM253 ADIRF DEFB131A C1orf105 AMTN SCGB1D1 DEFB119 IL3 DCD LRRC37A2 FAM220A IL5 PRR23C TEKTIP1 DEFB125 C1orf162 ODAPH GYPE PCSK1N SPEM1 TREM1 PAGE1 SCGB1A1 KRTAP19-4 DEFB129 GAGE12J C11orf52 STMP1 GAGE1 TMCO2 TEX38 TEX101 PEX39 KRTAP6-2 KRTAP5-6 LAX1 C9orf50 SSX4 KRTAP22-1 TEX46 CXCL17 TMEM190 CSN2 CXCL16 SSX5 BEX5 CCDC7 EID1 FAM209B SPACDR IGFL3 C5orf46 C12orf42 TSACC CCDC190 CT47B1 FAM153A CLMB FAM24A DEFB108B C8orf58 PXT1 TRNP1 CHAMP1 TMEM239 CDRT15 SCGB2A2 EID2 KRTAP19-7 C19orf38 IGIP CT83 C1orf185 APOC3 CXorf66 KRTDAP TMEM176B SPATA3 PRR23B LACRT DEFB121 C3orf22 FAM25A C20orf144 IGFL2 KRTAP5-3 SPATA33 C16orf86 BNIP5 TMEM273 IL2 SPATA25 SPATA45 PRR32 NBPF4 MRFAP1 PRCD XAGE3 TMEM95 OOSP2 CD70 NUTM2G EDDM3A AUNIP GYPB FIMP1 AHSP SCGB2A1 KRTAP6-1 PAGE4 CCDC54 SPATA19 DEFB126 OPALIN CYLC1 KLLN BRME1 ANXA2R SMIM17 FLYWCH1 TMEM225 LYPD4 SCGB1D4 HILPDA SPATA32 FRG2B IL31 SCGB3A1 MUC7 SECTM1 HTN3 SSX2B CYSRT1 LRRC37A TEX44 ERICH4 CCDC144A FAM24B LRRC37A3 ZBED3 SSX1 PLAC1 KRTAP8-1 EID2B SMR3B INCA1 BEX3 KRTAP19-2 LSMEM2 PHGR1 AIM2 SPATA31G1 DRICH1 KRTAP5-1 IGFL1 PRB1 CAMK2N1 CD52 HEMGN NBPF6 DEFB135 PRR20E ADIG C16orf90 SPDYE1 TEX19 DEFB116 SIT1 SMCO2 KRTAP19-5 TEX35 TNP1 C19orf18 SPDYE4 DEFB113 C1orf56 ZBED2 MNDA TNP2 IZUMO4 DMKN PRR30 CDRT15L2 IL27 C22orf42 PRM1

Column: supplementary_table_s5_dsx030.xlsx-Sheet1-Unnamed_3
Caption: gene lists from this two papers and arrived at the expectant conclusion (Fig. 3D, **Supplementary Table S5**)  Click here for additional data file
Genes (1135): TNFRSF13B TMEM100 MFAP5 IFNA7 TCEAL3 CCDC71 PRR35 OR5J2 AHDC1 OR52K2 GPIHBP1 CCL7 LAT2 KCNE1 EOLA1 AMER3 FCGRT IL38 LEAP2 TAFA1 OR8B8 GARIN4 APOF OR8I2 TMEM221 TAS2R41 FRAT1 MAPK1IP1L TMEM52 AMER1 FXYD2 OR6K3 OR1N2 OR7A5 OR10Z1 IL10 OR1L4 RLN3 CSF2RB CARD19 SYNE4 TMEM215 FGFBP2 OR7C1 TAFA4 NPPA NPS TAS2R42 IL11 TMEM240 SPATA31A1 THEMIS2 THRAP3 PGCKA1 OR6C65 TIFAB CD79B APOC1 TMEM182 UCN OR2C3 FNDC11 OR52W1 RARRES1 ZNF75D PNOC MRGPRE VSTM4 TYROBP OR4E2 DEPP1 PRR22 SERTM1 OR2D3 OR5H15 TAS2R5 SLC51B BTN1A1 BASP1 NCMAP APOBEC1 CGA OR10A2 CCDC117 CCDC71L OR4K14 PPBP IFNL2 IL4R IFITM5 PMCH NPPB PPDPFL SKA3 OR8B12 TMEM108 OR4N2 RELL2 OR5D16 SCN3B GARIN2 C4orf46 XKR3 UCMA OR2G6 TM4SF5 EPO IL20 IFFO1 PCARE MINAR1 CCL2 OR4C11 NPFF IFITM3 OR51A4 PPP1R1B SHISA9 CIROZ IL18 NYAP2 NREP TCEAL4 C2orf72 CAVIN2 OR10G3 GRP OR5M11 COX7B2 OR6K6 MYADM SIRAL1 OR51V1 ULBP1 CXCL3 BCLAF3 OR13C5 OR3A2 AKAP5 KCNE4 TMEM278 GHRL IFNL3 TM4SF1 BEND7 UTS2 C6orf132 APOBEC3D POU2AF3 OR10K1 BCLAF1 OR9K2 CD300LB IL26 RNASE9 OR10V1 OR1C1 CD200R1 FAM180A MBP OR7G3 MR1 IL1A OR10A7 TAC4 LRIF1 SPINDOC OR8K5 TAS2R39 EPOR TUSC1 SNN IL1B RARRES2 OR5M9 SYCE3 OR2D2 PDYN OR1L6 POU2AF2 CD3E BIK DNAAF8 SYNDIG1 FNDC9 BRINP2 RNASE7 AMBN KCNE2 EMD SPIN2B TMEM37 SMIM3 IL2RA TAS2R4 OR13G1 OR9Q1 EDN1 HAPLN3 IL12B TMEM54 PTMS OR52K1 FAM163B FCMR CD300LG POMC NYAP1 IL36RN IFTAP NPPC MTDH FAM170A APOC2 OR4C13 SHISA7 RAET1E C10orf105 BCAS1 OR1L3 OR2M7 TCEAL1 NRN1L CD58 CD14 CACNG6 OR13C8 IL21 C1orf116 IFNA5 ADNP LNP1 OR4K5 AJAP1 OR10T2 OR52L1 PF4 VSTM2A IFNA17 RESP18 MINAR2 OR2L3 IGSF6 CXCL9 NXPH1 COX14 OR6N1 ASTN2 TAS2R60 HAS2 PENK FGFBP3 NMI OR1K1 HMGN1 OR6N2 DSC3 NRIP1 SACK1A GH1 PTH HAMP IQCJ PLVAP IFNE TMEM255B MGARP UPK3BL1 MRGPRX3 BTNL8 OR3A1 SYCE1L AKAP8L SNAPC2 OR10A4 TMEM52B CEND1 LYNX1 BID OR6P1 CD79A AVPI1 OR5M1 TCOF1 ESM1 HAS1 CD200R1L CHODL OR13J1 OR52N5 HAPLN1 NUTM1 OR5H14 IL12A OR2M3 TMEM88 TAS2R1 CXCL11 OR4C3 SST OR13C3 CXCL13 GDNF CD300LF DDIT3 AKAP12 ICAM5 FCAMR APOBEC4 SPIN1 SPRN LBHD1 CTXN1 PRLH TREML2 OR2V1 FIBIN GPR160 OR6C1 IL19 ZKSCAN8 FETUB OR8D1 OR1L1 OR1F1 NCR3LG1 MEPE OR1G1 OR8D4 OR5K1 OR5M10 CLCF1 INSL4 SPX KCNE3 APOBEC3F INSYN1 OR6C68 SPIN3 OR51M1 TREML1 TM4SF20 SCRG1 RNASE1 TCL1B GUCA2A SPMIP3 IFNA8 OR5B3 OR2F2 OR5C1 CCER1 SYBU CCL11 OR2T34 OR4K17 VTCN1 CCL22 PPP1R26 CXCL6 MYOZ1 GAST OR4F3 IFNA6 TMEM174 IQCF5 SPATA9 OSTN MRAP OR6C2 PROK2 CCL21 ZKSCAN3 CLDN12 C1orf115 BTLA OR1S2 HAPLN4 MLN TAPBP CD1B SPATA31D1 IL34 TOMM6 NRTN OR51Q1 PPY ORM2 FANCD2OS DDI2 VN1R4 FXYD1 VXN C5orf24 SSMEM1 IFI35 OR6C70 OR52N1 IFNA4 PLN OR4D9 IFNA14 RGCC OR10R2 QRFP NXPH2 ORM1 ZSCAN9 FAM131C OR51F2 KIAA1191 TNFSF18 CD1D DYNAP OR4D5 OR5L2 SACK1G ICAM4 DEFB1 SMCO1 IL9 OR5D18 OR5B2 TMEM213 NRN1 OR52H1 OR2Y1 FAM131A C1orf216 FRAT2 C3orf62 IL36G PLAUR CXCL5 OR52E6 PSPN TDRP CD3D LURAP1 OR14C36 OR4F17 TREML4 MLIP C2orf78 PTCRA OR5AK2 OR2AK2 MLC1 OR4C6 UTS2B APLN OR52I2 FAM222B HAS3 G0S2 TMEM255A ZSCAN16 EOLA2 CAVIN3 RNASE4 CXCL12 SNAPC5 OR2V2 OR4L1 OR4K15 TMEM171 ILDR2 IL6 PBXIP1 IAPP FAM131B OR8U1 MACIR C3orf52 RBM43 BAD C1orf159 OR2A12 C16orf46 FAM168A CD3G ICOS ALKAL1 MRGPRD SPATA31F1 CSF1 DMAC1 TCEAL5 OR5B12 NPVF OR4K13 OR5F1 ZNF750 BTN2A1 PF4V1 PARM1 OR5H2 INKA1 CDCA5 REP15 MRGPRX1 TMEM176A TMEM202 GSDMA UCN3 PYY OR2L13 OR6K2 OR6C4 EXPH5 ULBP3 APOBEC2 HJURP MADCAM1 CALY C22orf31 OR5K2 OR51T1 OR10A5 RNASE12 PDE6H OR5AU1 OR51A7 OR7D2 CCL17 PFN2 CXCL1 OR8H3 CYTL1 C1orf174 MRGPRX4 HCRT C9orf152 NCR2 IFNA16 LY96 UPK3A OR2M5 CAMP EVI2B TMEM82 SPATA31E1 SLX4IP IFNA21 MLANA LRRC41 OR2A4 CD8A TASL INSYN2A THY1 VCF1 LSP1 LYPD3 IL4 OR4S2 CXCL8 HCST KISS1 FNDC10 CCL1 OR51E1 LYPD5 IFNB1 CIART MYOZ2 S100PBP OR5B17 DORIP1 CXCL14 FAM163A DACT3 OR11L1 OR4D6 GKN1 PRAP1 OR2T33 OR5AN1 OR2B6 OR5D14 EMCN C1orf94 MYOZ3 CNTF OR2B11 CD300E CCL13 ECM1 C12orf60 CTF1 OR2AG2 MAMSTR VCF2 CAST CHGB VGF MYADML2 CSHL1 OR1J4 LURAP1L OR10G7 SPIN4 CTXN2 TMEM156 ZNF232 CLU CD1E OR7G2 OR4N5 IFNA13 COX7B NMU XG NTS SCG2 OR51D1 MYCT1 IFNA10 OR51I2 OR4F5 SMIM5 OR2T27 TMIGD2 RAB12 CCPG1 IFNA2 CD28 CCL18 C17orf58 OR5K3 NICOL1 OR5M3 ZKSCAN1 RNASE13 VN1R2 OR1E1 OR4D11 OMP IFNW1 OR4D2 OR9I1 LENEP FAM229A CARTPT SNPH CCL15 INSL6 SRRM4 BGLAP OR5H1 TM4SF18 OR4C15 TNFSF8 OR52N4 MGP ARMH4 ARTN TAF1D PIMREG OR5A1 HLA-DRB5 CD34 INSL5 SPP2 OR10J1 HMGN3 TMEM207 IL2RB PTHLH OR8A1 OR2B2 AKAP3 OR6F1 ZNF326 GIP IGSF8 TCAP IQCF1 PGBDF SMIM10 TMEM204 OR2A2 OR52M1 KRTCAP3 OR10Q1 OR4K1 RAG2 OR52E2 DDN ZNF397 TAC3 FXYD3 PODXL2 ENDOD1 CXCL2 PTGFRN AKAP19 NOL7 NPB LSMEM1 TAC1 PPDPF MLLT11 TMEM235 A1BG ACKR1 PPP1R17 ICAM2 FAM168B IL7R LY86 PROK1 OR1I1 RNASE6 OR4Q3 OR1E2 TAS2R40 OR9Q2 GBGT1 OR52A5 OR6C75 OR51E2 RNASE10 TAS2R16 TM4SF4 OR51L1 IFITM1 PRMT2IP IGFLR1 OR4B1 NPY TMEM51 LEP HLA-DRB1 OR6B2 ASTN1 ZSCAN30 TCIM IGLL1 GCG OR2T12 OR51A2 OR4F6 ODAM CD300LD OR8J3 CCK OR10S1 TMEM238 OR13C4 OR2M2 CCDC159 MRAP2 TCEAL9 IL36A OR5K4 TAS2R38 CCL27 TAS2R3 ALKAL2 OR1J2 SMCO3 DSG4 OR52B2 SNCA MAMLD1 GARIN5A OR4K2 PROB1 ILDR1 SACK1E OR2L5 PIP FAM222A KIAA0408 ICAM3 CTLA4 OR7E24 CCDC120 OR56B4 ZKSCAN4 OR51B6 OR4D10 INKA2 OR1M1 ZNF396 TMEM139 C3orf80 PLAC9 FATE1 OR4M2 BRICD5 MFAP3 OR8H2 OR13C9 OTOS TSKS BTNL3 CSPG5 OR1Q1 HAPLN2 SYCN OR10G4 OR5A2 OR56A3 INSYN2B IGLL5 IL22 OR10P1 PRR15L SNCB OR6Y1 OR51G2 UQCC3 IL15RA CCL8 OR2L2 OR1A1 GARIN3 JSRP1 FGFBP1 OR4P4 TMEM125 ZNF449 KCNE5 SNORC NPW CCL24 XIRP1 TCTA PRR29 OR4A47 TCEAL2 EDN3 TRDN NMS OR7A10 FXYD6 CD4 TNFRSF13C IL37 TMEM119 CCL20 CTXN3 NFAM1 ZSCAN31 MARCKS TOPAZ1 GKN2 SACK1C EDN2 DEXI IFNL1 OR2G3 IFITM10 BBC3 GPR68 DACT1 CIPC PIANP BRINP3 PDE6G OR7D4 HLA-B PTH2 VN1R1 KNCN IL9R PPP1R1C TCEAL7 OR6A2 IL36B CD300A CAVIN1 NDUFC1 OR2T8 OR51B4 RAET1L LSR MARCKSL1 OR2A1 RPRML IL13 OR2Z1 TMEM154 SPATA31A5 TCL1A OR1J1 TMEM81 ZNF185 THPO CXCL10 PSCA POF1B SPACA1 OR2T10 C2orf80 OR52N2 SYNDIG1L TBKBP1 CAMK2N2 UPK2 RNASE8 BAALC ZWINT SYCE1 EVI2A XCL2 RESF1 C14orf39 MPL AZGP1 OR5B21 RAET1G ZG16B OR7C2 IFNK C11orf87 BTN2A2 OR5W2 ANG ZPBP2 OR2T29 PFN1 IHO1 CD47 TREM2 CD83 C5orf47 PROCR OR6C74 TMEM252 IL1RN CALCB AICDA RLN1 RLN2 MFAP2 CX3CL1 OR4F21 IQCF6 SMPX TMEM40 MTNAP1 SIRAL2 PPP1R1A OR5AS1 SPP1 OR51I1 OR4A15 MUC15 CCL23 CAMLG XKRX OR1N1 APOBEC3H OR2T35 C17orf67 CALCA HFE TNFRSF12A OR4C12 APOBEC3C C9orf40 APOBEC3G SPAG5 XK C21orf58 RELL1 KITLG OR10K2 RNASE3 MDFI ZNF134 HMGN4 TMEM217 NXPH4 LAYN CD99L2 OR10G9 IBSP IL15 C12orf75 OR52A1 RNASE2 PTMA JCAD SACK1F NMB OR10G2 OR10G8 OR2W3 OR4A16 TNFSF4 AKAP8 OR4N4 ACRBP OR3A3 CSF3 OR5I1 CCL25 OR6B1 XCL1 OR13C2 TMEM61 SNCG C10orf71 TMEM109 CRH GHRH ASIP OR5AP2 HRG OR2G2 OR2K2 OR1A2 FXYD7 OR4F15 BMF FMR1NB OR1L8 MRGPRF SACK1D AMER2 UCN2 MN1 TMEM71 FXYD5 OR5AC2 ZNF24 SPATA46 PFN3 SFTPC PMAIP1 LBH OR2A7 RHNO1 OR6C3 MRGPRX2 BCL2L15 OR6C6 TANK TRAT1 DLEU7 CD99 PTPRCAP IFFO2 ZPBP BSND PRR15 IQCF3 C11orf91 CD1A PAG1 DSG3 CD300C CD1C IL7 MRGPRG IL21R OR6C76 COPRS ANAPC16 IFNG TMEM158 DACT2 SCN1B TAFA3 OR6M1 OR4S1 SHLD1 OR7A17 IL24 AHSG CCL19 OR6B3 GSDMB OR52E4 CCL26 OR14A16 OR1D5 OR7G1 ENAM LXN GPR62 DSC2 TRH ADM2 OR6S1 TAFA2 LIF OR1D2 ZSCAN23 FXYD4 VPREB1 SHISA6 FLT3LG BRI3BP ULBP2 ECRG4 AKAP4 MDFIC APOBEC3B C1orf210 HMGN2 IFITM2 CD247 CAVIN4 CACNG1 OR52E8 OR2A14 SPMIP6 TCEAL8 DSC1 AGRP SPIN2A ICOSLG DEFB130A OR2A5 OR52B6 LDAF1 KDF1 CD19 RPRM TP53TG5 ADM GUCA2B OR4D1 DMP1 TIFA RNASE11 TAFA5 OR2AP1 TMEM140 SPACA4
